Paper: PMC6449954
Gene lists read by software from the paper's tables and supplementary files (Rummagene). Names were converted to human gene symbols, whatever the organism studied; row order is not kept.

Column: 12935_2019_Article_807.nxml--Gene
Caption: At baselines, 98 cases were tested for NPM1 and FLT**3**  Prevalence of all mutationOverall mutational rateNPM1FLT3-ITDc-KITN-RASIDH1FLT3-TDKIDH2DNMT3AWT1RUNX1TET2ASXL1WT1 high (expression)
Genes (11): ASXL1, DNMT3A, FLT3, IDH1, IDH2, KIT, NPM1, NRAS, RUNX1, TET2, WT1

Column: 12935_2019_Article_807.nxml--Mutation
Caption: At baselines, 98 cases were tested for NPM1 and FLT**3**  Prevalence of all mutationOverall mutational rateNPM1FLT3-ITDc-KITN-RASIDH1FLT3-TDKIDH2DNMT3AWT1RUNX1TET2ASXL1WT1 high (expression)
Genes (8): ASXL1, DNMT3A, IDH1, IDH2, NPM1, RUNX1, TET2, WT1
